Paper: PMC4789379
Gene lists read by software from the paper's tables and supplementary files (Rummagene). Names were converted to human gene symbols, whatever the organism studied; row order is not kept.

Column: BN2016-9717210.nxml--Unnamed_0
Caption: Group average CSA and Circ values for each level are reported in **Table 1**  Group average and standard deviation of IJVl and IJVr CSAs for all cervical levels between C1 and C7 considered separately and aggregated (TOT)C1C2C3C4C5C6C7TOT∗
Genes (6): C3, C6, C5, C4A, C2, C7
